Gene lists read by software from the paper's tables and supplementary files (Rummagene). Names were converted to human gene symbols, whatever the organism studied; row order is not kept.

Genes (5): FPR2, FPR3, SIGLEC14, SPACA6, ZNF175
Column: BRB3-15-e70809-s001.docx-8-Gene

Paper: PMC12434707
